Paper: PMC12102351
Source: Rummagene, which extracts columns of genes from supplementary tables. Genes are given as human symbols even where the study used another organism, and not in the table's order.

Column: 41598_2025_Article_2656.nxml-Table_8-Market_to_recycling_point
Genes (5): C5, C3, C2, C6, C4A
